Paper: PMC8274167
Source: Rummagene, which extracts columns of genes from supplementary tables. Genes are given as human symbols even where the study used another organism, and not in the table's order.

Column: IMM-163-348.nxml--Inflammasome_NLR
Genes (5): AIM2, NLRC3, NLRC4, NLRP1, NLRX1
